Paper: PMC8604730 (part 2 of 3)
Source: Rummagene, which extracts columns of genes from supplementary tables. Genes are given as human symbols even where the study used another organism, and not in the table's order.

Column: 41591_2021_1520_MOESM7_ESM.xlsx-MNP_vs_neutrophil-Unnamed_1
Caption: a,b, Expression of modules M4 and M**5**  Differential gene expression: stroma, neutrophils and MNPs
Genes (1371): AAMP, AARSD1, ABCA1, ABCA13, ABCA6, ABCB4, ABHD11, ABHD2, ABHD6, ABL2, ABTB1, ACP3, ACSL1, ACSM1, ACTG1, ADA2, ADAM19, ADAM8, ADAMTS8, ADAP2, ADCY6, ADGRE5, ADGRG1, ADGRG3, ADH1C, ADM, ADPGK, AFF3, AGAP3, AGO3, AGPAT2, AGPAT3, AGR2, AGTRAP, AHR, AKAP10, AKAP13, AKAP9, AKIRIN1, AKTIP, ALDH1B1, ALDOA, ALG13, ALOX15, ALOX5AP, ALPK2, ALPL, ANGPTL7, ANKLE1, ANKRD12, ANKRD28, ANKRD33B, ANKRD36, ANKRD44, ANO10, ANP32A, ANXA11, ANXA3, AOAH, AP1M2, AP1S2, AP5B1, APBB3, APLP1, APOBEC3B, AQP9, ARAP3, ARF1, ARF4, ARFIP1, ARGLU1, ARHGAP17, ARHGAP22, ARHGAP25, ARHGAP31, ARHGAP9, ARHGEF2, ARHGEF6, ARID1A, ARL10, ARL17B, ARL5B, ARLN, ARPC5, ARRDC2, ASF1B, ASGR1, ASGR2, ASH1L, ASPRV1, ATAD2B, ATF5, ATP1B3, ATP2B1, ATP5F1A, ATP5F1B, ATP5F1D, ATP6V0B, ATP8B4, ATRX, ATXN2L, ATXN7, AURKAIP1, B2M, B3GNT3, B3GNT7, B3GNT8, B4GALT5, B9D2, BACH2, BAD, BANK1, BASP1, BATF2, BCAP31, BCL2A1, BCL3, BCL6, BCLAF1, BDH1, BDP1, BEND5, BIN3, BIRC3, BIRC6, BLK, BLTP1, BLTP2, BMF, BPTF, BRD2, BRI3, BRMS1, BRPF1, BST1, BTAF1, BTG2, BTK, BTLA, BTN2A2, BUD31, BZW2, C16orf54, C1GALT1, C1orf226, C5AR1, C5AR2, C9orf152, CACNA1E, CACNA2D3, CALM1, CALM3, CAMP, CANT1, CAPN1, CAPN5, CARS1, CASC3, CBARP, CBLC, CBX6, CC2D2B, CCDC200, CCDC47, CCDC57, CCDC71L, CCDC88A, CCL17, CCL22, CCL5, CCNG1, CCNI, CCNJL, CCNT1, CCR2, CCR6, CCR7, CD19, CD1A, CD1C, CD1D, CD1E, CD207, CD22, CD247, CD2BP2, CD300E, CD33, CD36, CD3D, CD4, CD46, CD52, CD55, CD74, CD80, CD82, CD83, CD84, CD86, CDA, CDC42EP2, CDKN2D, CEACAM3, CEBPB, CELF1, CEP128, CEP152, CEP170, CEP19, CEP350, CEP85L, CERKL, CFAP92, CFL1, CHCHD2, CHD1, CHD6, CHD9, CHGA, CHMP1A, CHMP2A, CHMP3, CHMP5, CHN2, CIITA, CIROZ, CIRSR, CKAP4, CKLF, CKMT1A, CKMT1B, CLASRP, CLCA1, CLCN6, CLDN1, CLDN3, CLDN4, CLDN7, CLEC10A, CLEC2B, CLEC2D, CLEC4D, CLEC4E, CLEC6A, CLIC1, CLIP1, CLTB, CMTM2, CMTM4, CNBP, CNN2, CNOT4, CNPY3, CNTNAP3, CNTRL, COA3, COG5, COL19A1, COLGALT2, COPA, COPS3, COX20, COX5B, COX7A2, COXFA4L3, CPD, CPPED1, CPVL, CR2, CRACR2B, CREB5, CREBL2, CRLF2, CSAD, CSF1R, CSF2RA, CSF2RB, CSF3R, CSNK1A1L, CST3, CST7, CTBS, CTSD, CTSH, CTTNBP2, CWF19L2, CXCL1, CXCL8, CXCR1, CXCR2, CXCR5, CYBB, CYP4F3, CYSTM1, DAB2, DAP, DAPK1, DAZAP2, DCXR, DDC, DDHD1, DDR1, DDT, DDX18, DDX21, DDX27, DDX46, DECR1, DEDD2, DEFA3, DENND10, DENND1A, DENND6A, DGAT2, DHCR24, DHRS3, DHRS7, DMAC1, DMTF1, DMXL2, DNAI2, DNAJA4, DNAJB4, DNAJC13, DNASE1L3, DNMT1, DOCK10, DOCK2, DOCK8, DPH1, DPP10, DRC1, DSC2, DSTN, DUSP1, DUSP2, DYNC2I2, DYNLT1, DYSF, EDEM1, EEF1D, EEPD1, EHD1, EIF1, EIF3K, EIF4A1, EIF4E3, EIF5, EIF6, ELAPOR1, ELMO1, ELOB, EMILIN2, EML4, ENY2, EPB41L3, EPCAM, EPGN, EPHA1, EPHB1, EPHB3, EPHB4, EPM2AIP1, EPS8L2, EREG, ERGIC1, ERICH1, ERN1, ERO1B, ETFB, ETS2, ETV7, EVC, EVI2B, EVI5, EVI5L, EVL, EXOC3L1, EXPH5, F2RL1, F5, FAM120B, FAM133B, FAM168A, FAM3D, FAM8A1, FAR2, FBXL5, FCAR, FCER1A, FCER2, FCGR2A, FCGR3B, FCHSD2, FCRL1, FFAR2, FFAR3, FGD2, FGD3, FHOD1, FILIP1, FIS1, FKBP15, FKBP8, FLOT1, FLOT2, FLT3, FMNL3, FNBP1, FNBP4, FNIP1, FNIP2, FOLR3, FOS, FOSB, FPR1, FPR2, FPR3, FRAT2, FSCN1, FTH1, FTL, FUS, FUT3, FUT7, FYTTD1, FZD1, FZD2, G0S2, GAB3, GABARAP, GABARAPL1, GABARAPL2, GABRB2, GALNT5, GALR2, GAPDH, GASK1B, GBGT1, GCA, GDF15, GFRA2, GGTA1, GINS4, GIPC1, GJB1, GJB3, GLA, GLIPR2, GLS, GLT1D1, GMFG, GMPPA, GNA12, GNAS, GNB2, GNG10, GNG5, GNLY, GOLGA8A, GON4L, GORASP1, GPR132, GPR137B, GPR18, GPR183, GPR27, GPSM3, GPX2, GRIK1, GRK3, GSAP, GSR, GUK1, GYG1, GYPE, GZMA, GZMM, H1-10, H2AC18, H2AC19, H2AC20, H2AC6, H2AZ1, H2BC12, H3-3A, H3-3B, H3-5, H3C12, H4C1, HAL, HBEGF, HCAR2, HCAR3, HDAC9, HECTD4, HEPACAM2, HERC1, HES1, HFE, HIC1, HIVEP3, HLA-B, HLA-C, HLA-DMA, HLA-DOA, HLA-DPA1, HLA-DPB1, HLA-DQA1, HLA-DQA2, HLA-DQB1, HLA-DQB2, HLA-DRA, HLA-DRB1, HLA-E, HMCN2, HNRNPA3, HNRNPD, HNRNPH2, HNRNPU, HNRNPUL1, HOOK3, HPCAL1, HSBP1, HSD17B11, HSDL2, HSP90AA1, HSPA1A, HSPH1, HTATIP2, ICAM3, ICOSLG, IDO2, IER2, IER5, IFFO1, IFI30, IFI6, IFIT1, IFIT2, IFIT3, IFITM1, IFITM2, IFITM3, IGF2R, IL10RA, IL15, IL18BP, IL18RAP, IL1R2, IL1RAP, IL1RN, IL21R, IL27RA, IL2RB, IL3RA, IL4I1, IL7R, ILF2, INHBA, INKA2, INO80, INPP4A, INPP5D, INPPL1, INTS5, INTS6, INTS6L, IPO4, IRAG2, IRF2BP1, IRF8, ISG15, ISG20, ISOC2, ITGA4, ITLN2, ITM2B, ITM2C, ITPR1, ITPR2, ITSN2, JHY, JPT1, JTB, JUNB, JUP, KATNAL1, KCNE3, KCNIP2, KCNJ15, KCNK6, KCNMB1, KCTD12, KCTD18, KDM2B, KDM5A, KIAA0040, KIAA0930, KIAA1614, KIF12, KIR2DS4, KIRREL2, KLHL5, KLHL8, KLK1, KLK12, KLRD1, KMT2A, KMT2C, KMT5A, KPNA5, KPNB1, KRT18, KRT19, KRT23, KY, LAMP3, LAMTOR4, LAMTOR5, LBR, LCN2, LCORL, LDLRAD4, LEFTY1, LEKR1, LENG8, LGALS2, LGR6, LILRA2, LILRB1, LILRB5, LIMK2, LIMS1, LIN7A, LITAF, LMNB1, LMO2, LOC102724971, LPAR6, LRCH3, LRG1, LRP10, LRP5, LRRC8C, LRRC8D, LRRK1, LST1, LTB, LTF, LUC7L3, LXN, LY75, LY86, LY96, LYPLA2, LYRM1, MACF1, MACROH2A1, MAD2L1, MAF, MAFB, MALT1, MANSC1, MAP1LC3A, MAP2K1, MAP2K3, MAP3K9, MAP4K1, MAP7D3, MAPK13, MAPK3, MARCHF1, MARCO, MARK3, MARVELD2, MASTL, MBNL1, MBOAT2, MBOAT7, MCEMP1, MDM4, MED13L, MED16, MEF2A, MEF2C, MFHAS1, MGAM, MGST1, MICAL1, MIDEAS, MIEN1, MINAR1, MINDY1, MIS18BP1, MLF2, MME, MMP13, MMP25, MNDA, MOB1B, MON2, MOSPD1, MPC2, MPEG1, MPHOSPH8, MPP7, MPZL3, MRC1, MRPL35, MS4A1, MS4A14, MS4A4E, MS4A7, MSRB1, MSS51, MT-ND6, MTCH1, MTCL2, MTDH, MTHFS, MTNR1A, MTO1, MTOR, MTPN, MTX1, MUC1, MVP, MXD1, MXD3, MYADM, MYCBP2, MYL12A, MYL12B, MYL6, MYO18A, MYO5B, MYO9B, MYOM1, N4BP2L1, N4BP2L2, NADK, NAF1, NANS, NAP1L1, NAPRT, NAT2, NATD1, NAV1, NBPF10, NBPF14, NBPF19, NBPF8, NCF1, NCF4, NCKAP1L, NCOA3, NCOR2, NCR1, NDRG2, NDUFA10, NDUFB11, NDUFB3, NDUFB6, NDUFB7, NECAB2, NEMF, NFAM1, NFE2, NFE2L3, NFIL3, NFKB1, NFKBIA, NFKBID, NFU1, NGFR, NHERF1, NHSL2, NIBAN1, NIBAN3, NINJ1, NINJ2, NIPAL1, NIPSNAP3B, NKG7, NKTR, NLRP12, NLRP6, NMI, NOL8, NOP10, NOP53, NOPCHAP1, NOTCH1, NPFFR1, NPIPB11, NPIPB12, NPIPB3, NPIPB4, NPIPB5, NPL, NR4A2, NR4A3, NRBF2, NRROS, NSUN6, NUDT3, NUMB, NUP214, NUP62, NXF1, OAZ1, OFD1, OGA, OLFM4, OLR1, OR5B21, ORM1, OSM, OSTF1, OTUB2, P2RX5, P2RX7, P2RY12, P2RY13, PABPC1, PABPC3, PABPC4, PABPN1, PADI2, PADI4, PALD1, PANX2, PARD6A, PARVB, PAX5, PCBP1, PCSK1N, PDCD1, PDE1B, PDE7A, PDHA1, PEA15, PEAK3, PECAM1, PEF1, PELI2, PER1, PFDN5, PGAM1, PGD, PGLYRP1, PGM1, PGS1, PHACTR1, PHC2, PHIP, PHKA1, PHOSPHO1, PHYKPL, PI3, PID1, PIGR, PIKFYVE, PIP4K2A, PIP5K1C, PISD, PJVK, PKP3, PLA2G4A, PLBD2, PLD4, PLEK, PLEKHG2, PLEKHO1, PLIN5, PLP2, PLXDC2, PLXND1, PNISR, PNN, POU2F2, PPCDC, PPIP5K2, PPP1CA, PPP1R3B, PPP1R3G, PPP4C, PRDM1, PRDM16, PRDM2, PRDX4, PRDX5, PRELID1, PRF1, PRKAR2B, PRKCE, PRKCZ, PRKD2, PRMT9, PROK2, PRP4K, PRPF19, PRPF38B, PRR13, PRR14L, PRR7, PRRC2C, PRSS8, PRXL2B, PSD, PSMB1, PSMB3, PSMB8, PSMB9, PSRC1, PTGS1, PTK2B, PTMS, PTP4A1, PTP4A3, PTPN1, PTPN22, PTPRE, PTPRH, PTPRR, PTTG1IP, PUS10, PVR, PXN, PYGL, QPCT, R3HCC1L, R3HDM4, RAB11FIP1, RAB1B, RAB27A, RAB2A, RAB37, RAB3D, RAB4B, RAB5IF, RAB6C, RABAC1, RAC1, RAC2, RAD52, RAD9A, RALB, RALBP1, RANBP2, RAP2A, RAPSN, RASA1, RASA3, RASAL3, RASGEF1B, RASGRP3, RASGRP4, RASSF3, RASSF4, RASSF7, RBBP6, RBCK1, RBFOX3, RBM25, RBM26, RBM6, RBP7, REL, RELA, RELN, RENBP, REPS2, REV3L, RFTN1, RGL4, RGMB, RGS1, RGS10, RGS13, RGS2, RGS5, RHBDF2, RHBDL2, RHEBL1, RHOG, RIC1, RIPK2, RIPOR2, RLIM, RNASE2, RNASET2, RNF125, RNF128, RNF13, RNF149, RNF167, RNF19A, RNF24, RNMT, ROPN1L, RPL19, RPL23, RPL26, RPL28, RPL36A, RPL38, RPS11, RPS15A, RPS16, RPS20, RPS27, RPS6KA1, RREB1, RSAD2, RSKR, RTF2, RTL5, RTN3, RUFY3, RUNX3, S100A11, S100A12, S100A16, S100A4, S100A6, S100A8, S100A9, S100B, S100P, S1PR4, SAAL1, SACS, SAFB2, SAMHD1, SCAF11, SCAPER, SCIMP, SCN2B, SCN4B, SCRT2, SDC1, SDCBP, SDCCAG8, SDS, SECTM1, SELL, SELPLG, SEMA6B, SEPTIN6, SERINC2, SERP1, SERPINA1, SERPINB9, SETD6, SETDB2, SFMBT1, SFN, SFPQ, SFT2D2, SFXN5, SH2B3, SH2D4A, SH2D6, SH3GLB1, SH3PXD2B, SHISA5, SHISAL2A, SHKBP1, SIAH1, SIGLEC1, SIGLEC11, SIGLEC12, SIRPB1, SLA, SLC11A1, SLC12A1, SLC12A2, SLC19A1, SLC20A1, SLC22A4, SLC25A11, SLC25A19, SLC25A37, SLC25A40, SLC25A5, SLC2A6, SLC31A2, SLC43A3, SLC44A2, SLC45A4, SLC46A2, SLC4A3, SLC4A7, SLC5A3, SLC7A4, SLC8A1, SLC9A7, SLFN11, SLFN12, SLPI, SLTM, SLX4, SMAGP, SMARCA2, SMG6, SMIM33, SMOC1, SMPDL3B, SMS, SMURF2, SNAI1, SNPH, SNX29, SOD2, SON, SORL1, SP140, SP140L, SPATA2L, SPDYA, SPDYE1, SPDYE2, SPDYE6, SPEN, SPINDOC, SPINT1, SPINT2, SREK1, SRGAP2B, SRGN, SRRM1, SRRM2, SRSF12, SRSF2, SSC5D, ST3GAL4, ST3GAL5, ST3GAL6, STAB1, STAP2, STARD10, STAT5B, STEAP4, STK40, STX10, STX3, STX6, STXBP2, SUGP2, SULF2, SULT1B1, SURF4, SUSD3, SWAP70, SYAP1, SYF2, SYN1, SYNE3, SYNE4, SYNRG, TAF3, TAGAP, TAGLN2, TALDO1, TAMALIN, TAOK3, TASOR2, TBC1D5, TBC1D8, TBC1D9B, TBK1, TCF4, TCOF1, TDP2, TDRD6, TEC, TET2, TET3, TEX14, TEX264, TFEC, TFF3, TGFB1, TGM3, THAP8, THEM6, THOC2, THOP1, TIMM17B, TKT, TLE3, TM4SF5, TMBIM1, TMBIM6, TMC8, TMCC1, TMEM106A, TMEM120A, TMEM131, TMEM131L, TMEM140, TMEM154, TMEM163, TMEM184C, TMEM222, TMEM255A, TMEM52B, TMEM59, TMEM70, TMEM91, TMEM92, TMPRSS4, TMSB10, TMX4, TNFAIP6, TNFAIP8, TNFRSF10C, TNFRSF1A, TNFSF10, TNFSF14, TNFSF9, TNIP3, TNNI2, TNRC6A, TNRC6B, TOLLIP, TOP3A, TP53I11, TPD52L2, TPI1, TPM3, TPP1, TPRG1L, TPT1, TRA2A, TRA2B, TRAF1, TRAP1, TREM1, TREML2, TRIB1, TRIM13, TRIM38, TRPM2, TRPM7, TRPS1, TSC22D3, TSEN34, TSG101, TSPO, TSPOAP1, TSPYL2, TSPYL5, TST, TSTD1, TTC22, TTC3, TTF2, TTLL3, TTN, TTPA, TTYH3, TUBA1A, TUBA1C, TUBA4A, TUBB4B, TUFM, TUFT1, TULP2, TUT4, TVP23A, TVP23C, TXN, TXN2, TXNDC17, TXNIP, TYMP, TZMP1, U2AF1L4, UBALD2, UBAP2L, UBC, UBE2B, UBE2D1, UBE2E2, UBE2R2, UBE2S, UBXN2B, UCP2, UFD1, UGT2A3, UGT2B15, UGT2B17, UGT8, ULBP1, UNC5D, UNG, UPF2, UQCR11, UQCRC1, USB1, USP10, USP34, USP36, USP51, UST, UTRN, UVRAG, VAMP1, VAPA, VASH1, VASP, VCAN, VEGFA, VENTX, VIM, VNN2, VPS13B, VPS13C, VPS37B, VPS9D1, VSIR, WASHC4, WBP2, WDFY2, WDFY4, WFDC2, XCR1, XPO6, XYLT1, YBX3, YIPF3, YME1L1, YPEL3, YWHAZ, ZBED11, ZBTB20, ZBTB46, ZBTB7C, ZC3H12D, ZC3H13, ZDHHC12, ZDHHC18, ZDHHC19, ZEB2, ZFAND5, ZFC3H1, ZFP36, ZFP69B, ZFYVE16, ZMYND8, ZNF10, ZNF100, ZNF106, ZNF154, ZNF155, ZNF264, ZNF276, ZNF292, ZNF331, ZNF37A, ZNF449, ZNF467, ZNF469, ZNF804A, ZNHIT6, ZRANB2, ZYX

Column: 41591_2021_1520_MOESM11_ESM.xlsx-ILbeta_vs_unstimulated_3h-Differential_gene_expression_analysis_DESeq2_between_IL-1beta_and_unstimulated_fibroblasts_3_hours
Caption: the cell population demonstrating the strongest IL-1 response signature (Fig. 6b; see Supplementary Table **9**)  Differentially regulated genes in IL-1β-stimulated intestinal fibroblasts
Genes (1731): AASDH, ABCA1, ABCF1, ABHD10, ABHD17C, ABHD4, ABI1, ABI3, ABL2, ABTB2, ACAD8, ACAT2, ACE, ACHE, ACKR3, ACO1, ACOX1, ACSL1, ACSL3, ACSL4, ACVR2A, ADAM17, ADAMTS1, ADAMTS5, ADAMTS8, ADD3, ADM2, ADO, ADORA1, ADORA2A, ADORA2B, ADRB2, ADSS2, AFAP1L1, AFG2B, AFTPH, AGAP3, AGGF1, AHR, AIRIM, AJUBA, AK4, AKAP19, AKIRIN1, AKIRIN2, AKR1B15, AKR1C1, AKR1C2, AKR1C3, AKT3, ALAS1, ALCAM, ALDH1B1, ALG2, ALPK2, AMD1, AMIGO2, AMMECR1L, AMPD3, ANGPTL4, ANKH, ANKK1, ANKLE2, ANKMY2, ANKRD12, ANKRD13D, ANKRD28, ANKRD34A, ANKRD36, ANKRD55, ANKS3, ANKZF1, ANO7, ANXA5, AOPEP, APC, APOL6, APOLD1, APOO, APPBP2, ARC, ARFGAP3, ARHGAP11A, ARHGAP18, ARHGAP20, ARHGAP22, ARHGAP23, ARHGAP29, ARHGAP31, ARHGAP4, ARHGEF37, ARK2N, ARL17B, ARL4A, ARL4C, ARL4D, ARL5B, ARMC7, ARMCX6, ARRDC2, ARRDC3, ARSJ, ASB1, ASB13, ASB6, ATAD2B, ATF3, ATF5, ATF6B, ATG101, ATOH7, ATOH8, ATOSA, ATP2B1, ATP6V1C1, ATP8B1, ATXN1, AURKA, AVPI1, AZIN1, B3GNT2, B3GNT5, B4GALT1, B4GALT5, B4GAT1, BACH1, BAG2, BAG4, BAHCC1, BANP, BAZ1A, BAZ2B, BBC3, BCAR3, BCL10, BCL2A1, BCL3, BCL6, BCL7A, BCOR, BDKRB1, BDKRB2, BDP1, BEST1, BET1L, BHLHE41, BICDL1, BID, BIRC2, BIRC3, BLCAP, BLOC1S2, BLOC1S4, BMAL2, BMF, BMP2, BMP4, BNIP2, BNIP3, BORA, BORCS6, BPGM, BRCA1, BSDC1, BTBD19, BTBD3, BTG1, BTG3, BTN2A1, BTN2A2, BTN3A2, BTN3A3, C11orf24, C11orf68, C11orf96, C14orf132, C15orf61, C1QTNF1, C1QTNF9B, C1orf21, C1orf52, C1orf54, C21orf91, C2orf42, C3AR1, C3orf18, C3orf38, C3orf52, C6orf141, CA12, CA5B, CACNB1, CALCOCO2, CALHM2, CAMKK1, CAPN10, CAPN7, CARD19, CARD6, CARHSP1, CASP3, CASP7, CASS4, CASTOR1, CAV1, CAVIN2, CBFA2T2, CBFB, CBR3, CBX4, CBX8, CCDC102B, CCDC117, CCDC137, CCDC180, CCDC186, CCDC28B, CCDC50, CCDC71L, CCDC8, CCDC82, CCL11, CCL2, CCL20, CCL4, CCL4L2, CCL5, CCL7, CCN4, CCND3, CCNF, CCNL1, CCSER2, CCT3, CCT6A, CD177, CD274, CD34, CD44, CD55, CD58, CD69, CD82, CD83, CDAN1, CDC14A, CDC37, CDC42EP3, CDC50B, CDCA3, CDCA8, CDK17, CDK2AP2, CDK6, CDKN2B, CDPF1, CDYL, CEBPB, CEBPD, CEBPG, CEP152, CEP295, CEP350, CEP43, CEP85, CEP85L, CES1, CFB, CFH, CFLAR, CH25H, CHCHD7, CHD2, CHD8, CHD9, CHIC2, CHMP1B, CIART, CINP, CIPC, CITED2, CKB, CKS2, CLBA1, CLDN1, CLDN14, CLDND1, CLIC4, CLK1, CLOCK, CLPX, CMKLR1, CMTR2, CMYA5, CNIH3, CNN3, CNPPD1, CNST, COA7, COG2, COL27A1, COL6A6, COP1, COQ10B, COX6B2, COXFA4L3, CPAP, CPNE8, CPSF4, CRCP, CREB3, CREB5, CREBZF, CRKL, CSF1, CSF2, CSF3, CSNK1G1, CSRNP2, CSTF1, CTH, CTNNAL1, CTSS, CX3CL1, CXCL1, CXCL2, CXCL3, CXCL5, CXCL6, CXCL8, CYBA, CYLD, CYP24A1, CYP27B1, CYP51A1, CYTH2, DAAM1, DACT1, DACT3, DAPK2, DAXX, DBF4, DCAF5, DCAF6, DCBLD2, DCLRE1C, DCP1A, DCP1B, DCP2, DCPH1, DCUN1D1, DCUN1D2, DDI1, DDI2, DDIT4, DDX21, DDX5, DDX52, DDX60L, DENND2A, DENND4A, DENND5A, DEPDC7, DEPP1, DGAT2, DGKI, DGKQ, DHRS13, DIAPH2, DICER1, DIO2, DKK1, DLC1, DLG1, DMRT3, DMXL2, DNAAF2, DNAJA1, DNAJB4, DNAJB5, DNAJB6, DNAJB9, DNAJC28, DNASE1, DNM1L, DNTTIP2, DOK1, DOK4, DOT1L, DPP4, DRAM1, DSE, DTX2, DTX4, DUOX1, DUSP1, DUSP10, DUSP16, DUSP5, DUSP8, DYRK3, E2F7, EAF1, EARS2, EBI3, EBLN2, EDN1, EDNRA, EEPD1, EFHD2, EFNA1, EFNB1, EGFR, EGR1, EGR2, EGR3, EGR4, EHD1, EHD4, EIF1, EIF1B, EIF4E, EIF4EBP2, EIF4G2, ELAVL1, ELF2, ELF3, ELF4, ELFN1, ELK3, ELL2, ELOVL2, ELOVL7, ELP3, EMC8, EML4, EMP3, ENO4, EOLA2, EPB41L4B, EPG5, EPHA4, EPHB1, EPHB3, ERCC6, ERN1, ERRFI1, ERVMER34-1, ESPL1, ETAA1, ETF1, ETS1, ETS2, ETV3, ETV5, EVA1A, EXD2, EXOC3L4, EXT1, F2R, F2RL1, F2RL2, F3, FABP3, FAM110B, FAM117B, FAM120AOS, FAM177B, FAM217B, FAM229B, FAM43A, FANCM, FAP, FAS, FASTKD5, FAXDC2, FBXL8, FBXO10, FBXO30, FBXO32, FBXO42, FCMR, FDX1, FEM1C, FERMT2, FGD4, FGF10, FGF2, FGF5, FGF7, FHIP1A, FHL2, FHOD1, FIGN, FILIP1L, FKBP1A, FKBP5, FLVCR2, FMNL3, FNDC3B, FNIP2, FOCAD, FOS, FOSL1, FOSL2, FOXL1, FRAT1, FRMD6, FTH1, FUNDC2, FZD2, FZD4, FZD6, G0S2, G2E3, G3BP1, GAB1, GABPB1, GABRB3, GABRE, GADD45B, GALNT4, GAS7, GATA6, GBP1, GBP2, GBP3, GCH1, GCLM, GCNT1, GCNT4, GEM, GEMIN4, GFPT2, GFUS, GGTA1, GINM1, GJA1, GJB2, GJC1, GLIPR2, GLIS2, GLIS3, GLRX5, GNA15, GNAI1, GNAI3, GNB3, GNG2, GNPNAT1, GOLGA4, GOLPH3, GORAB, GPAM, GPANK1, GPAT3, GPAT4, GPBP1, GPC4, GPR176, GPR20, GPR37L1, GPR63, GPR84, GPRC5A, GPRC5B, GRAMD2B, GRB14, GRHL3, GRIK1, GSAP, GSK3B, GTF2E1, GTPBP2, GTPBP4, GUCY1B1, GZF1, H2AX, H2BC21, H3C1, H3C10, HAND2, HASPIN, HBEGF, HDAC1, HDAC7, HDAC9, HDX, HEATR6, HECW2, HELZ2, HERC3, HES1, HEY1, HEYL, HHEX, HIC1, HIF1A, HILPDA, HINT3, HIP1, HIVEP1, HIVEP2, HIVEP3, HJURP, HLA-B, HLA-E, HLX, HMGB2, HMOX2, HNF1B, HNRNPC, HNRNPU, HOMER1, HOXA1, HOXA10, HOXA11, HOXA3, HOXA9, HOXB3, HOXB6, HPS6, HRH1, HS3ST3B1, HS6ST1, HSD11B1, HSPA1A, HSPA1B, HSPA4L, HSPA9, HSPB8, HYCC1, HYCC2, HYLS1, ICAM1, ID1, ID2, ID3, ID4, IER3, IER5, IFIT5, IFNAR1, IFNAR2, IFNB1, IFNGR1, IFNGR2, IFT70B, IGIP, IL10RB, IL12A, IL15, IL16, IL18R1, IL1A, IL1B, IL1RN, IL20, IL23A, IL27RA, IL32, IL33, IL34, IL6, IL6R, IL7, IL7R, IMP3, INCENP, ING1, ING2, ING4, ING5, INHBA, INKA1, INKA2, INO80, INO80C, INO80D, INPP1, INPP5B, INPP5E, INSIG1, INTS14, INTS6, IRAG1, IRAK1, IRAK2, IRAK3, IRF1, IRF2, IRF2BP2, IRGQ, ISG20, ISL2, ISOC2, ITFG2, ITGA2, ITGA3, ITGAE, ITGB5, ITPRID2, ITSN2, JADE1, JADE2, JADE3, JAK1, JAK2, JAM2, JCAD, JUN, JUNB, KANK1, KANSL1, KANTR, KAT14, KAT6B, KATNA1, KATNAL1, KBTBD2, KBTBD7, KCMF1, KCNJ2, KCNK6, KCTD15, KCTD2, KCTD21, KCTD6, KCTD7, KDM3A, KDM4A, KDM5B, KDM6B, KDM8, KIF18B, KIF1B, KIF21A, KIFBP, KIT, KITLG, KLF10, KLF16, KLF3, KLF5, KLF6, KLF9, KLHDC8B, KLHL5, KLHL7, KMT5C, KPNA2, KPNA7, KRT18, KRTAP1-5, KYNU, LACC1, LAMC2, LARP4, LARP6, LATS1, LBH, LBHD1, LBHD2, LCOR, LDAF1, LDB1, LEAP2, LEO1, LEPROTL1, LETM2, LHFPL2, LIF, LIMA1, LIMD2, LIMS1, LIN54, LIN9, LIPG, LITAF, LMCD1, LMLN, LMOD1, LOC728743, LONRF3, LOX, LOXL1, LPAR1, LPCAT4, LRBA, LRCH1, LRIG3, LRP12, LRP1B, LRP4, LRRC1, LRRC37A2, LRRC49, LRRC8C, LRRFIP1, LRRN2, LTB, LUC7L2, LURAP1L, LUZP1, LYN, LYPD3, LYRM4, LZTS1, LZTS2, MACIR, MACO1, MACROH2A2, MAD2L2, MAFF, MAFG, MAFK, MAGEH1, MAML2, MANBA, MAP1A, MAP2K2, MAP2K3, MAP3K1, MAP3K4, MAP3K5, MAP3K8, MAP7D1, MAPK14, MAPK1IP1L, MAPK6, MAPK7, MARCHF3, MARCHF7, MARCKSL1, MARK2, MARS2, MASTL, MAT2A, MATR3, MBLAC2, MCAT, MCC, MCL1, MCM7, MCM8, MCM9, MCMBP, MCTP1, MCUR1, ME1, MED17, MED18, MEF2A, MEIS1, MEIS2, MEOX1, METTL1, METTL13, METTL21A, MFHAS1, MFSD2A, MGLL, MICAL3, MICALL1, MICB, MID1IP1, MIDEAS, MIDN, MINDY2, MINDY3, MIS18A, MIS18BP1, MLXIP, MMADHC, MMP1, MMP10, MMP12, MMP13, MMP3, MN1, MNT, MOB3B, MOB3C, MOCS1, MOGS, MON1A, MORC3, MPV17L2, MPZL1, MRAS, MRFAP1L1, MRFAP1L2, MRPL43, MRPS24, MRPS26, MRPS6, MSANTD3, MSANTD4, MSC, MT1E, MT2A, MTCL1, MTF1, MTFP1, MTHFD2, MTM1, MTMR2, MTMR4, MTRFR, MTSS1, MTSS2, MUSK, MXD1, MXD4, MYB, MYC, MYO10, MYPN, N4BP2L1, NAB1, NAMPT, NANP, NAPEPLD, NAT9, NAV1, NAV2, NAV3, NBN, NBPF10, NBPF19, NBPF9, NCAPG, NCEH1, NCK1, NCOA4, NCOA7, NCR3LG1, NDC1, NDUFAF4, NECAP1, NECAP2, NEDD4, NEK6, NEK7, NEURL1B, NFATC1, NFATC3, NFE2, NFE2L2, NFIL3, NFKB1, NFKB2, NFKBIA, NFKBIB, NFKBID, NFKBIE, NFKBIZ, NFRKB, NFX1, NFXL1, NGF, NHERF2, NHLRC1, NHLRC3, NIBAN1, NIBAN2, NIFK, NINJ1, NKIRAS1, NKPD1, NKX2-3, NKX3-1, NLE1, NLRP1, NMB, NMI, NNMT, NNT, NOC3L, NOCT, NOD1, NOD2, NOP2, NOP53, NOP9, NPAS2, NR2F1, NR2F6, NR3C1, NR4A3, NR5A2, NRIP2, NRIP3, NRP2, NSD3, NSUN5, NSUN7, NUAK1, NUAK2, NUB1, NUDT12, NUMB, NUP50, NUP54, NUP58, NUP62, NXT2, OAZ2, OGA, OGFR, OGFRL1, OLR1, OPTN, ORAI3, OSER1, OSGIN2, OSR1, OSR2, OTUD4, OTUD6B, OXSM, OXTR, P2RX4, P2RX7, P4HA2, PAG1, PAIP1, PALB2, PALLD, PALMD, PANK2, PANX1, PARP14, PARP16, PATL1, PATZ1, PBDC1, PCDH18, PCDHA10, PCNX1, PCTP, PDCD5, PDCL, PDE4B, PDE4DIP, PDE9A, PDGFC, PDGFRA, PDHX, PDIK1L, PDK1, PDK4, PDLIM4, PDP2, PDPN, PDZRN3, PELI1, PELI2, PELO, PES1, PEX11A, PEX11B, PEX13, PEX3, PFKFB4, PGM2, PGM2L1, PGM3, PGPEP1, PGRMC2, PHAF1, PHF11, PHF20L1, PHF23, PHLDA1, PHLDA2, PHLDB2, PIAS3, PIGV, PIK3CD, PIM1, PIM2, PIM3, PIP4P2, PIP5K1A, PITPNB, PITX1, PIWIL2, PKD1, PKDCC, PLA2G4A, PLA2G4C, PLAG1, PLAU, PLCXD1, PLD6, PLEKHA1, PLEKHA6, PLEKHF1, PLEKHH2, PLIN2, PLK2, PLK3, PLPP4, PMAIP1, PML, PNPLA8, PNRC1, PNRC2, POC5, POGK, POLB, POLD3, POLG2, POLH, POLR1B, POLR1E, POLR1G, POLR2D, POLR2G, POLR2H, POLR3A, POLR3B, POLR3D, POLR3H, POMGNT2, POMZP3, POP7, POU2F2, PPA1, PPARG, PPARGC1B, PPAT, PPFIA3, PPFIBP2, PPIL4, PPM1D, PPP1R15A, PPP1R15B, PPP1R18, PPP1R3B, PPP1R3C, PPP1R3G, PPP3CC, PPP4R2, PRDM1, PRDM10, PRDM2, PRDM8, PRICKLE1, PRKAA2, PRKAB2, PRKAG2, PRKCI, PRKD3, PRMT6, PRPF38A, PRPF39, PRR4, PRR5L, PRRT1, PRRX1, PRSS23, PRUNE1, PRX, PSEN1, PSMA6, PSMB9, PSMD11, PSME2, PSPC1, PSRC1, PSTPIP2, PTCH1, PTGER2, PTGER4, PTGES, PTGFR, PTGS2, PTP4A1, PTPN1, PTPN12, PTPRJ, PTX3, PVR, PWWP3A, QPCT, R3HCC1L, RAB1A, RAB32, RAB33A, RAB3A, RAB7A, RAB8B, RAC1, RAD1, RALA, RALGPS1, RAP2C, RAPH1, RARRES1, RASA2, RASAL2, RASD1, RASL11B, RASSF3, RASSF5, RASSF7, RASSF8, RB1CC1, RBM20, RBM24, RBM43, RBM47, RBM7, RBMS1, RBMXL1, RCAN1, RCE1, RCHY1, RDH13, RDX, REEP5, REL, RELA, RELB, REPIN1, RERE, REV3L, RFFL, RFX5, RGS17, RGS2, RGS3, RHOB, RHOG, RIF1, RIN1, RIPK2, RIPOR2, RITA1, RND3, RNF113A, RNF144B, RNF145, RNF149, RNF166, RNF168, RNF185, RNF19A, RNF19B, RNF227, RNF34, RORA, RPP25, RPS19BP1, RREB1, RRN3, RRP9, RRS1, RSBN1L, RSPO3, RTF2, RTKN, RTL10, RTP4, RUNX1T1, RUSC1, RUSC2, S100A3, S1PR2, SALL1, SALL2, SAMD11, SAMD4A, SAMD4B, SAMTOR, SANBR, SAP130, SAT1, SCAF4, SCARA3, SCARF1, SCD, SCG2, SCHIP1, SCNN1B, SCYL2, SDC4, SDCBP, SDE2, SDHAF1, SEC24A, SELE, SEMA3C, SEPHS2, SERPINB8, SERPINE1, SERPINE2, SERTAD1, SERTAD2, SESN1, SESN2, SETDB2, SFT2D1, SGF29, SGK1, SGPP2, SH2D6, SH3BP4, SH3PXD2B, SHB, SHC4, SHROOM1, SHROOM3, SIM2, SIRT1, SIX1, SIX5, SLC11A2, SLC12A7, SLC16A1, SLC17A5, SLC19A2, SLC20A1, SLC20A2, SLC22A15, SLC25A12, SLC25A15, SLC25A28, SLC25A32, SLC25A37, SLC25A38, SLC27A4, SLC28A3, SLC2A1, SLC2A3, SLC2A6, SLC31A2, SLC35C1, SLC35D1, SLC35F2, SLC35G1, SLC35G2, SLC38A2, SLC39A14, SLC39A8, SLC43A2, SLC43A3, SLC46A1, SLC4A7, SLC67A2, SLC7A2, SLC7A5, SLCO5A1, SLF1, SLF2, SLFN11, SLFN12, SLFN5, SLITRK6, SMAD1, SMAD3, SMAD6, SMAD7, SMAD9, SMARCA5, SMARCD2, SMIM13, SMIM3, SMIM43, SMOX, SMPD2, SMS, SMYD4, SNAP47, SNAPC1, SNAPC2, SNN, SNPH, SNRPA1, SNX13, SNX18, SNX5, SOAT1, SOCS2, SOCS3, SOCS5, SOCS6, SOX8, SP3, SPAG1, SPAG9, SPATA13, SPDL1, SPECC1, SPHK1, SPIN1, SPIN2A, SPIN4, SPOUT1, SPRY1, SPSB1, SPTLC2, SQOR, SRD5A3, SRFBP1, SRGN, SRPK1, SRSF10, SRSF11, SRSF12, SRSF5, SSPN, SSTR1, ST3GAL1, ST3GAL4, ST3GAL5, ST6GAL1, STAG2, STAMBPL1, STARD10, STARD13, STARD3NL, STARD5, STAT5A, STAT5B, STC2, STEAP2, STK17B, STK35, STK40, STON1, STOX2, STRN, STX12, SUB1, SUOX, SUSD6, SUV39H1, SWSAP1, SYDE2, SYNE1, SYT12, SYT16, TAB2, TAB3, TACC1, TACO1, TAF4B, TAF7, TANK, TAPBP, TBC1D1, TBC1D10A, TBC1D12, TBC1D22B, TBC1D2B, TBK1, TBX2, TCEANC, TCF21, TCIM, TCP1, TDP2, TEKT2, TENT4B, TENT5C, TET1, TEX10, TFAP4, TFB2M, TFPI2, TGFB2, TGFBR3, TGFBRAP1, THAP11, THAP12, THAP2, THAP7, THAP9, THBD, THEMIS2, THSD1, TICAM1, TIFA, TIGD2, TIMM44, TIPARP, TJP2, TLCD1, TLE4, TLNRD1, TLR7, TMC4, TMEFF1, TMEM131L, TMEM165, TMEM171, TMEM177, TMEM217, TMEM223, TMEM26, TMEM37, TMEM39A, TMEM63B, TMEM64, TMEM70, TMSB10, TNC, TNF, TNFAIP1, TNFAIP2, TNFAIP3, TNFAIP6, TNFAIP8, TNFRSF10B, TNFRSF11B, TNFRSF18, TNFRSF4, TNFRSF9, TNFSF15, TNFSF9, TNIP1, TNIP2, TNIP3, TNK2, TNRC18, TNRC6B, TNS2, TOB1, TOR1AIP1, TP53BP2, TP53INP1, TP53INP2, TP53RK, TPGS1, TPP2, TRABD2A, TRAF1, TRAF2, TRAF3, TRAF3IP2, TRAF4, TRAF5, TRAPPC14, TRIAP1, TRIB1, TRIB2, TRIL, TRIM13, TRIM21, TRIM25, TRIM27, TRIM35, TRIM36, TRIM45, TRIM47, TRIM56, TRIM59, TRIM62, TRIP10, TRIP12, TRPS1, TSC22D1, TSC22D3, TSFM, TSG101, TSLP, TSPAN2, TSPYL2, TTC27, TTC33, TTC39B, TTC9C, TTLL4, TUBA4A, TUBD1, TUFT1, TWIST2, TXNIP, TYRP1, TYW5, UAP1, UBA2, UBE2D3, UBE2E1, UBE2F, UBE2J2, UBE2Z, UBE4B, UBL4A, UBP1, UBQLN2, UBR1, UBR7, UCP2, UGCG, UGDH, UHMK1, ULBP3, UNG, URGCP, USP12, USP13, USP16, USP3, USP33, USP37, USP43, USP44, UTP25, UTP6, UXS1, VAC14, VCAM1, VCF1, VEPH1, VHL, VMA22, VMP1, VPS26A, VPS37A, VPS37C, WBP1L, WBP4, WDFY2, WDR25, WDR33, WDR47, WDR81, WEE1, WTAP, WWTR1, XBP1, XKR8, XKRX, XPNPEP1, XPO6, YARS2, YPEL2, YWHAG, ZBED5, ZBTB1, ZBTB10, ZBTB14, ZBTB2, ZBTB21, ZBTB22, ZBTB4, ZBTB42, ZBTB49, ZC3H11D, ZC3H12A, ZC3H12C, ZCCHC17, ZEB2, ZFAND2B, ZFAND5, ZFHX2, ZFHX4, ZFP14, ZFP36, ZFP36L1, ZFP36L2, ZFP62, ZFP64, ZFR, ZFX, ZHX2, ZKSCAN1, ZKSCAN3, ZMYND10, ZMYND19, ZNF114, ZNF133, ZNF136, ZNF14, ZNF140, ZNF141, ZNF18, ZNF2, ZNF229, ZNF239, ZNF24, ZNF251, ZNF267, ZNF280B, ZNF283, ZNF331, ZNF394, ZNF398, ZNF408, ZNF420, ZNF436, ZNF439, ZNF441, ZNF462, ZNF503, ZNF521, ZNF530, ZNF563, ZNF568, ZNF57, ZNF570, ZNF575, ZNF581, ZNF583, ZNF584, ZNF597, ZNF608, ZNF622, ZNF655, ZNF667, ZNF670, ZNF703, ZNF714, ZNF737, ZNF786, ZNF799, ZNF850, ZNF862, ZNFX1, ZP3, ZPR1, ZSCAN21, ZSCAN31, ZSWIM3, ZSWIM4, ZXDA, ZZZ3
